Paper: PMC12536479
Gene lists read by software from the paper's tables and supplementary files (Rummagene). Names were converted to human gene symbols, whatever the organism studied; row order is not kept.

Column: fnins-19-1688839.nxml-TABLE_1-Gene
Genes (7): NEK1, CFAP410, C9orf72, TARDBP, TUBA4A, DCTN1, SOD1
